Source: Rummagene, which extracts columns of genes from supplementary tables. Genes are given as human symbols even where the study used another organism, and not in the table's order.

Genes (34): ARHGAP32, CAVIN3, CBLN4, CCND3, CFAP184, DCN, DENND2B, EFCAB6, ELF1, HIF1A, ITGB8, KDM5A, KLRG2, LIN9, LY6G5B, MAGI3, NCAPG, NCOA7, PML, PRMT1, PXN, RBBP4, RNF14, SLC25A35, SMARCA4, SSX2IP, STUB1, TBC1D16, TIRAP, TMPRSS11D, TRIM24, TUBA4A, UBR3, XRCC6
Column: 1752-0509-5-158-S12.TXT--Symbol
Caption: 52 differentially expressed genes that were ranked by the SAM score diff_scorei (Additional file **12**)  Additional file 12SAM score for the differentially expressed genes. Of the 154 optimized genes, 52 differentially expressed genes and they are ranked by their diff_scorei  Click here for file

Genes (29): A2M, CAVIN3, CCND3, CD69, CREBBP, CSNK2A3, DCN, DDX5, DENND2B, ELP1, EP300, HIF1A, KAT2B, NCOA1, NCOA7, PDE4D, PLD1, PML, PRMT1, RNASEL, ROS1, RXRA, SLC36A1, SLC44A3, SMARCA4, TMPRSS6, TP53RK, TRIM24, TUBA4A
Column: 1752-0509-5-158-S14.DOC-0-Symbol
Caption: in PubMed, 10 were reported to have aberrant DNA methylation (Table 1 Additional file **14**)  Additional file 14Diagnostic, prognostic and drug marker validation of optimized genes. After searching PubMed manually, 27 genes were identified as diagnostic markers and 20 genes were identified as prognostic markers for cancers and other complex diseases. Mapped into DrugBank target list, 31 genes can be target as drug response markers  Click here for file

Paper: PMC3224234
